Paper: PMC4046030
Gene lists read by software from the paper's tables and supplementary files (Rummagene). Names were converted to human gene symbols, whatever the organism studied; row order is not kept.

Column: 1471-2156-15-64.nxml--Gene
Caption: frequency were mainly in regions on CFA07, 20 SNPs were added from regions on CFA0**3**  Intragenic SNPs associated with patellar luxationTNRSERPINC1KLHL20FMO2FMO6PSELEBLZF1NRIP1
Genes (7): KLHL20, SELE, TNR, FMO2, SERPINC1, BLZF1, NRIP1
